Paper: PMC11568293 (part 1 of 4)
Gene lists read by software from the paper's tables and supplementary files (Rummagene). Names were converted to human gene symbols, whatever the organism studied; row order is not kept.

Column: 41598_2024_76573_MOESM1_ESM.xlsx-S1-Unnamed_7; 41598_2024_76573_MOESM1_ESM.xlsx-S6-The_genes_obtained_by_three_methods_under_the_1_threshold_and_their_intersections
Genes (694): TBX19, ARL2, RPS5, HINT2, SAR1B, BAG1, NUMA1, ZMYND11, CATSPERB, DGCR8, ACADVL, TIPRL, CRTC2, GTF3C3, PRPF6, ZNF133, IPPK, PIEZO1, FAM193A, ZBTB45, PRNP, MVD, TCP11L2, SPINT1, EVI5, CAMLG, KL, TRMT2A, HLTF, MPZL2, CTDSP2, NKX2-2, UNC119, KNL1, SENP2, SF3A1, BTBD9, TMEM214, NSFL1C, FLT1, CDH26, RMI2, CDK4, VSTM5, PIGS, NUP210L, CYP2A6, CEP192, TREM1, MAPRE3, HHIP, PLPP6, TAC4, EVI2B, PSMD5, CATIP, TSPAN31, SKAP1, NINJ1, ATF3, CLDN7, CTDSP1, ABHD1, CHMP1B, KRT2, CRIP3, JTB, LDLRAD3, ECH1, GLIS1, KRT15, RIPK1, TSFM, PHOX2A, NDUFB3, NFX1, ARHGEF4, SOCS2, EPHA4, TM4SF5, ZNHIT3, TGM7, CLUL1, NFKBIA, DNAJC5, TTBK1, HOXA1, HSH2D, ARHGEF10, OS9, HSD17B14, RAB4B, ARHGEF25, BLTP2, INPPL1, AQP7, SNAI3, PDHB, KEAP1, RPS6KA2, HOXC13, SULT2B1, CCDC13, KCNE1, PTK6, COLEC12, CARD6, RYK, SMIM7, PMM2, NPR2, FBN3, SLC22A3, CASTOR1, VAX1, CCL25, KRT9, MSRB3, BARHL1, SUPT6H, LGALS4, ARL8A, ELF3, ATG4C, ZNF106, RGP1, CBFB, CDKN2D, PRKAA1, TMEM138, SAC3D1, CAPN12, BNC1, USP37, DDB1, PSMG2, HOXA4, VWCE, TMEM38A, PHF21A, KIF1B, TATDN3, ENDOV, SYNM, HMGA2, TMEM8B, FAM184B, SPSB1, TMPRSS4, STX17, PIGW, FKBP1A, SPHK2, SOX18, TPM2, KRT38, TGM2, TTC33, FMNL1, MKNK1, LRP8, DZANK1, PLG, EHD1, SLC2A4, HAX1, SNRPA, RNF213, ZBTB47, STAB2, PRND, AGAP2, TPM4, RPS20, RGS19, UBE2B, DDX31, GBA2, CFAP61, CHDH, TEX264, LANCL2, LRIF1, SSRP1, MINK1, UBE2M, SH3GLB1, PDSS2, ZNF317, SPAG8, KBTBD11, PXK, TJP1, PKP1, ANAPC15, YBX2, TREM2, ADRA1D, RBMS1, NCAPG, CA4, B3GNT9, CA11, CTU2, OVOL2, EIF3K, RHOV, TEAD1, PRKCZ, ZDHHC8, PRR30, GANC, CPLX1, CHMP4B, ADIPOR1, TACC2, MTMR9, KRT1, RMDN3, SMIM11, EEF1AKMT3, BTC, CDC37L1, TBX21, CTTNBP2, ZNF318, CEACAM16, CTDNEP1, RPS15, HOXC11, PDS5B, KCNG3, TLNRD1, OMG, PIGG, MICAL3, PERP, NSL1, KRT71, IZUMO1, DIP2C, LDLRAD4, PTPN2, SEC24A, PPP1R3D, GCK, TMEM168, IDUA, HOXA3, PEPD, ACTN4, CLPB, DLG4, NKX2-4, TMEM175, PREB, RNF215, CALHM5, P2RX3, SFT2D2, CES2, STMN3, SLC30A10, CCDC138, KLF13, XRN2, AP1M2, ZFP36L1, SGCZ, TREML2, GABARAP, SPATA6L, POPDC3, OSM, HEG1, PLCD3, LGALS12, RTN4R, DHH, IRF2BP2, LIME1, NIPBL, KAT7, CDH23, COQ8B, DVL2, HIGD1A, FBXW7, SLC43A3, TRIM28, ASAP2, KRT74, SDF2, SLC49A3, ODC1, CCDC150, ZC3H18, ATG2A, CCRL2, IL10RA, SLC22A7, TAOK3, ITM2C, EXOC3L4, TCEA2, KRT72, HMGCR, BICD2, ZNF132, HHATL, SCNN1G, MED26, DSE, CENPP, SACK1E, KLHL2, TKFC, CCR5, HEXIM2, INSM1, AZI2, ZNF292, RPL18, CORT, KAT2B, HPS3, SLC1A1, ELP5, APOBEC2, TRAPPC3L, EMILIN1, TBC1D10A, TMEM216, RAB8A, PTCH1, CDT1, GAS7, BATF3, IL18BP, MED12L, PIM1, TBXT, LAP3, CFAP161, CREB3L4, GRM2, RPS27, EGLN2, NAALADL1, PCGF3, CPSF7, SOBP, PATJ, PIP4K2C, PLAAT5, CA9, RNPEP, IPO9, DNPH1, ZNF512B, SERPINB10, GIPC2, OPRL1, ITPKC, MYOZ3, GCHFR, NECTIN1, P2RY14, GAMT, KLHL40, NQO2, DNAJC17, NUBPL, NDUFS7, MKRN3, SHISA4, PNKD, MESD, SFT2D1, DENND4B, NR3C1, ARID2, LMBR1L, EDAR, PDCD11, RNF4, HOXA2, NF1, RNASE4, ATG4D, RAD51, GGNBP2, PPP1R14D, MYO9A, CIAO2B, GARIN4, ZFYVE19, ZBTB46, DCTN4, CEMIP, DBP, CPOX, PLCD4, PCGF6, GMEB2, GLTPD2, PET117, ARFRP1, LKAAEAR1, PPP2R5B, KNDC1, RBM22, CDC42BPG, IGSF23, MYO19, MAP4K1, JADE2, RBM26, PSMB6, SLC52A3, LCORL, FGD3, SLC35E1, KCNK2, KRT32, EVX1, TPM3, UBAP2L, PROM1, NAV1, CALR3, NPTX1, RANBP1, KIF5A, NR4A3, CEACAM19, SPAG5, DAZAP1, JAML, KRI1, OSBPL7, CNOT6L, CLIC6, TPD52L2, HCN1, MED17, CPE, ATG7, XKR6, APC2, PHF23, ARHGEF39, PHACTR3, CHTF18, MPPE1, ABHD16B, MAGEL2, VMO1, SPRED1, TOMT, AVIL, BPHL, UCKL1, ADAMTSL5, CREB3, GPC6, ALDOC, TIMM17A, SF1, PRSS35, PYGM, ERICH4, HOXA5, CFTR, MBNL1, METTL1, BATF2, RNF121, SIRPB2, NDN, RASGRP2, LIF, MAMSTR, SLC12A8, CETN1, CAPN3, RASA3, BCAT2, E2F1, RAB3IP, ETAA1, CERT1, TMEM217, LYN, ANTXR1, SMOX, MYOM2, PDE6B, MSMO1, SLC26A11, TNFRSF6B, TARBP1, GFI1, CLEC16A, CES4A, MOS, SLC11A1, MIA, MYRFL, EPS15L1, LCMT2, HOXA9, PGD, CARD19, REEP6, SBF2, RTEL1, DMBX1, ACBD4, RPL37, CCDC157, CMC1, HSF5, IMPA2, EVI2A, NFIB, RNF43, MPC1, DFFA, SPATA3, IGF2BP2, MZF1, EPRS1, POLM, SNX15, FAM217B, KRT36, OST4, HOXA10, PTX3, USP7, SPATA32, SYNPO, GPR171, SRMS, POLR3B, MEN1, FAM221B, S1PR5, TMEM154, RALGAPA2, CEP76, TPD52L3, HIBADH, PDGFD, SPINK4, LIN28B, ARFGEF3, PCSK4, SCN4B, PRL, SKI, DTX3, FGF21, TAF1D, GPR37L1, NFYA, CHMP5, TLN1, APRT, ZGPAT, GAK, SYCP2, SLC39A1, RNASE6, HEXIM1, GAS6, DGKQ, LMF1, GMDS, SUSD3, ZNF142, HYCC2, AGBL5, GATAD2B, CRISPLD2, MPZL3, CEP295, ECM2, KRT77, ARHGAP26, RNF225, MAP4K2, CEBPG, PLD2, HOXC12, FGFRL1, CES3, MSMP, SGO1, IL33, MGAM2, TCF12, KHK, HOXA11, HOXA13, IL17C, VIL1, EIF3B, RASIP1, BTBD16, FBXW2, GNAL, PSAP, ORC4, KRT35, EREG, PTGER4, TTC23, STARD13, FUT1, CIB3, CHERP, GPHA2, PGAP1, CNOT9, SLC27A3, FAAP20, PHF19, RXFP2, AEBP1, CEACAM20, A1BG, POPDC1, VCAN, PTGDR, IL17RB, OAF, ATP5ME, CHMP2A, B4GALNT1, TNFAIP2, EPS8L3, PXMP4, DCAF16, SAMD10, MGAM, MITF, KCNK18, RAD54L2, SLC27A5, MYL7, CALHM4, VPS13D, SCN2B, ZNF341, GPR55, SNAP91, TAF5, VPS18, HTRA1, PLEKHA1, ACTR8, NTN5, OARD1, NKTR, POLD2, INTS3, FAM110A, ASH1L, ZNF446, TRADD, PEBP1, TMEM196, TGM5, WDR36, ELAVL1, RNF166, GTF3C4, SNAP23, TREML1, RAB13, CARHSP1, KIF2B, CCDC107, GALNS, SIRPD, KNCN, XTBD1, RRAD, SPACA4, HMCN1, VEPH1, MICA

Column: 41598_2024_76573_MOESM1_ESM.xlsx-S2-Unnamed_7; 41598_2024_76573_MOESM1_ESM.xlsx-S6-Unnamed_1
Genes (351): TXLNA, TSPAN19, GSTT2B, LCMT2, PGK2, TCEA2, NAV2, RAB32, CTBP2, KLHDC10, NR3C2, PSMB3, LRRK1, MTCH1, PAX5, GJB2, BRAF, SVOPL, RPH3A, PRUNE2, TCTN3, FAM227B, KDM4C, KAT7, CDC42BPB, TCF20, BNC1, LCN15, RAB37, FAM13C, CLDN14, DGKG, DENND2A, USP34, GNAQ, PM20D1, KLF2, MYD88, CEP295, DACH1, PPP1R1C, TPD52L2, TGM7, HYAL4, ANKRD37, PEAK1, HMBOX1, TBK1, HEMK1, SLC2A11, ADCK2, RER1, KDM2B, GJC3, NUP85, STMN3, DCDC2B, GARIN1B, PDE4B, KDR, TGFBRAP1, NUP58, RAB5A, CHTF8, AFF4, PP2D1, MARF1, SACM1L, LIN28A, CISH, NCKAP5, NOC4L, DOCK3, LPO, DHDDS, EP400, TBXT, RGS3, POLK, IMPDH1, NUCKS1, AK8, IQCC, SLC26A4, IGFBP4, CBLB, EDN3, FKBP4, VIL1, ASPDH, SSH1, OPRL1, GGA3, GARIN1A, DENND1C, OXSR1, SYNE1, ACADS, UPF1, PANX1, SKAP2, PRKCI, KPNA6, DAO, COL24A1, GLRA3, VPS13B, CABIN1, SKIL, GCNT1, STK36, HADH, GLE1, ANAPC5, MYBPC2, EPS15L1, MBOAT2, FGFRL1, CRYL1, PIRT, PTPRQ, COPG2, GLIS1, SLC25A23, PIP4K2B, LRRC1, DMXL2, HERC1, CDR2L, KIFAP3, G2E3, CFAP99, RAB29, MORC3, LCK, ACOXL, IQUB, USP37, THOC1, PPA2, OSBPL9, TM6SF1, COLEC12, ALDH18A1, PPP1R21, MTMR6, SLC25A19, TCAP, UFSP2, GNA14, NFIB, LIPC, ITPR1, TMEM38A, PRPF6, NT5E, FLT1, TCP11L2, NKX2-6, PDE10A, OMG, METAP1D, BHLHE40, CMTM6, ATP8B4, TAC4, SH2D1B, POP1, DMRTB1, PEX2, GON4L, MYH7, NUP160, NUP210L, TMPO, KMT2C, HPS3, ADAMTS19, TSPAN3, SAMD10, POLR3B, RHBDD1, MIF4GD, MBLAC1, TNS4, NPBWR2, DICER1, PLAAT5, PDZD2, HTRA1, UCKL1, MYT1, GJD3, TNFSF15, NDUFB2, RNF43, HEPHL1, DIS3L2, EIF3I, VSTM5, HILPDA, MTCH2, GAK, RGS19, ZSWIM2, C8A, ABCC10, MAPKAPK3, RPTN, PCDH7, SFT2D1, GABRG2, TMEM234, DDX51, ALDH1A2, BCAS1, GARIN5A, SLC22A2, TRIM4, SHROOM1, PLCD4, CDADC1, MRPS7, CHAF1B, SGCZ, ZNF318, ADAMTSL1, IDUA, RCC1L, CRISP1, SOWAHA, MAPDA, SASH1, ZMYM2, CACNA2D3, EPS15, ZGPAT, KCTD9, SUMF1, P2RX4, MASP1, MED17, DGKQ, CNTN4, NCOR2, CALD1, TWIST2, CCDC93, CDC6, BMP2, AQP2, EVI2B, RTEL1, CDK14, GRB10, RNF34, GJB6, POMP, ELL2, KIDINS220, NR1I2, CPLX1, SYT11, ING3, ATAD1, AKR1C3, NARS1, NRIP1, ADCK1, HSPA4, RNF213, PDGFD, CNTN5, LATS2, TUBD1, DNAJC5, TRIQK, ZRANB1, PNMT, EEF1B2, NDE1, MRPL58, DERL3, TAF1D, NF1, ZCCHC7, FCGR1A, NDUFAF2, CISD3, NKX3-1, NPHP1, PPHLN1, CPED1, GDF1, LRCH1, UTP20, TGM5, CNTNAP2, GMPR, GRID2, PRDM2, ZCCHC10, CD300E, TRAF3, CAMKK2, ZBTB46, JOSD2, DUSP12, PCGF2, VPS18, GKN2, HSF5, ING1, SLC11A1, CREM, PAK1, UNC119B, UTP4, CRB3, BOLA1, ZBTB37, STRA6, PLEKHB1, GSR, MAPRE2, TSGA13, EIF3H, XPOT, TMEM65, LDLRAD1, TECPR2, MORN1, TRPM6, FNBP4, ZNF142, IQGAP3, SCYL3, TET2, ATF6, MB21D2, NWD1, ARHGAP25, PI16, CARS2, CORO1C, UBE2T, FGF18, KLF3, LRRIQ1, PSTPIP1, SLC41A1

Column: 41598_2024_76573_MOESM1_ESM.xlsx-S3-Unnamed_7; 41598_2024_76573_MOESM1_ESM.xlsx-S6-Unnamed_2
Genes (505): DBF4, RGP1, ARHGAP45, GMEB2, SBNO2, UPF3A, CCDC138, TMEM88, CCDC107, SLC25A35, ATAD1, MAB21L1, VAMP2, PAX5, BTBD2, CARMIL2, EID2, OTX1, PSMD13, TMEM240, BTBD16, CIMAP1A, RNPEP, PER1, ZGPAT, PCBP2, TNFAIP3, TMEM107, SCAMP5, UNC5CL, NFYA, PRR13, RCOR1, CTC1, IL36R, CDC6, VSTM5, PDE6B, STX17, NOS3, KITLG, NBEA, KLF16, TARBP2, SPAG8, ATG9B, HOXC10, ABCB8, KRABD2, RAB3GAP1, PDGFD, IGF2, STK36, GBA2, CLTA, VWA1, TSHB, AMER3, KDM6B, FAM89B, RNF224, TESK1, SMTNL2, PHTF2, NOTCH3, PGGHG, ANAPC2, AMH, LIME1, IPO9, SCAMP4, MYO3B, CTSV, SFT2D1, FXR2, NDEL1, PPP2R3A, DOT1L, MARCKSL1, CERT1, TREM1, DVL1, RNF38, PARD6A, YTHDF1, TPM2, REXO1, MAGI2, TBX19, TREML2, LGSN, GPR37L1, HLTF, CKMT2, SLC41A3, PAPPA2, IGF2BP2, ELF3, CDHR3, TMEM234, REEP2, TXLNA, HOXC6, EIF3I, ALDH1L1, SLC8B1, TNNI1, MRPS6, EFEMP1, GLIPR2, CCNL2, TBXT, AADACL3, NEIL1, PIGG, TMEM116, CSNK1G2, LTBP3, KLHL17, IRF2BP2, GFOD2, BRICD5, MIDN, CALY, KLF15, SCGB1C1, H2AZ1, ADAM9, ARHGEF39, TLN1, PEMT, ECI1, SAT2, KNTC1, STK39, TCEA2, LCORL, ATXN7L1, ARL8A, INTS11, PLEKHN1, EHBP1, CPED1, EIF4A1, MPDU1, NDOR1, NAV1, HPSE2, SIGIRR, KDR, TMEM259, ADAM32, DMRTA2, LSP1, TNFSF12, RARA, BNC1, E4F1, GPX4, MED17, SLC25A46, IFITM10, ACOT12, SAMD11, RECK, NPHP1, NLRP6, FAM221B, SLBP, SIRT3, ERICH4, WDR36, FXR1, HOXC13, ANO9, PIAS1, ZNF512B, CTCF, MAPKAPK5, ACVR2A, TPPP, CASKIN1, FAM167B, HOXC5, CAMK4, CLIC6, PRKACB, CNOT9, TNFRSF6B, DNASE1L2, ANKRD65, CSRP1, DNAJC1, FOXC1, MSMP, COMMD4, CPTP, ARHGEF15, MGLL, ALDH2, MAN2C1, CALD1, MSRB3, AKAP8, CA10, RTEL1, CD68, TPD52L2, ACD, SENP3, GJD3, BRD9, FBXL15, MALL, RUSC2, GABRA5, TRIM24, UBE2D4, SIN3A, DNAJC5, PANK2, MTREX, MEST, SLC34A3, CCDC28B, TOP2A, CFH, ARFGAP1, CFAP100, PNKD, DCDC2B, SLC71A2, SYT2, CATSPERB, CATIP, MRPS24, ARFRP1, FAF1, HERC5, CUEDC2, XAF1, KDM4C, RANBP2, IL1R1, SLC49A3, UCKL1, PCSK2, PRPF6, CIRBP, HPS3, ATP1B2, CYLC2, STMN3, ABHD17A, KCNAB3, EGR1, DNAJB14, ANKS1B, B3GAT1, PRDX6, IQCC, ZCCHC9, AMHR2, MSL2, CEP295, LKAAEAR1, SLC9C2, GLI3, ANAPC4, SLC9A3, ZNRD2, PTPN9, MELK, OARD1, CHID1, COPG2, KIFAP3, SYCP1, LIMS1, HOXC9, DRAM2, CNTROB, PSD, ZC3H6, LRIF1, HOXC12, ORC4, CBARP, ONECUT3, DNAH2, PLEKHB1, WIPF2, ATP8B3, SOX18, ANXA10, B4GALNT4, LETM1, MBOAT2, MEX3B, EPDR1, PPP2R2A, BET1L, TMEM203, TNFAIP2, PLPP1, ZNF596, NOC2L, CA9, PDCD2, IDUA, RXFP2, ZBTB46, PAPSS2, MTMR9, RGS19, EFNB3, AGBL3, FAM20C, TMEM278, OCA2, IZUMO4, HINT2, BORCS6, CUX1, KCNH2, STK11, TMEM210, AURKB, TRAF7, TP53, ASAP2, TNFSF13, ETF1, TXNDC11, TREM2, LHX8, DNAJB5, PLEKHJ1, LAMTOR3, RASGRF2, PHF24, CEP72, ATP5ME, ZCCHC8, SSNA1, TIMM17A, NAA38, SF3A2, CD72, ZNF777, MSH3, GNE, HMGCR, RNF208, AURKAIP1, KPNA6, CHD3, OAS1, TNNT2, TSPO2, RBPMS, TPRN, SOX15, CPLX1, ZXDC, ASIC3, RAB26, BIRC7, PFAS, GLIS1, TC2N, MLST8, EHBP1L1, EXOC3, SPPL2A, PUSL1, SPAG16, ODF4, RNF24, MAP3K12, ABHD16B, USP34, VIL1, ADAM29, PIGY, GMDS, SOCS2, SIT1, TMEM129, TUBGCP2, CCIN, TREML1, USP37, HERC3, ZNF142, RFX3, APOBEC2, CIMIP2B, UNC13B, SMOX, ZNF280B, SHBG, EXOC3L4, FSIP2, CREB3, TIPRL, PERM1, PUM2, ARHGAP26, TAF1D, PLEKHA1, TRPM7, TSPAN2, RPL26, WDPCP, SAMD10, AGMO, RNF25, ATOSB, KDM3B, DAPP1, LCK, HAO1, SLC44A5, STARD4, SLC11A1, EPHX3, PGP, FGFRL1, NPR2, EDN3, CHAMP1, HERC6, NFKB2, EFNA2, SNUPN, CBFA2T2, WRAP53, MAN2B2, TRAPPC1, IGFBP4, NPFF, PDSS2, SLC13A5, EIF2S2, TMEM243, ATP5F1D, RTN4R, GBF1, FGFR3, CHRNA4, RSRC2, ABCA7, RANGRF, ATAD3A, TUT4, PYURF, TTLL4, PCGF3, DGKQ, NSD2, TMEM8B, IFITM5, DNAJC19, ZNF746, ZC3H7A, ADAT3, ENKD1, SFT2D2, RIC8A, HDAC1, TH, ATF7, TSPAN4, PPCDC, MRPL20, SLC5A3, PKP3, RAB6A, STOML2, RPH3A, MXRA8, OPRL1, FBXO39, HOXC11, OAS2, SCYL1, ZCCHC4, COL20A1, TMEM175, SH3TC2, SNN, RIPOR1, FAM193A, ACAP3, CNN2, BNIP3L, GAK, CTDSP1, POLR2E, ADAM2, AP3D1, HOXC8, PLCD4, LEMD3

Column: 41598_2024_76573_MOESM1_ESM.xlsx-S4-Unnamed_7; 41598_2024_76573_MOESM1_ESM.xlsx-S6-Unnamed_3
Genes (442): NF1, ATAD1, MYBPC3, CDHR3, USP37, TRPM7, KDM6B, TMEM203, TRAPPC1, DVL1, FBXL15, OPRL1, AKAP8, FAM167B, NDEL1, ZCCHC8, CEP72, DAPP1, SYCP1, PGGHG, MAN2B2, COL20A1, POLR2E, EFNA2, PKP3, CIRBP, EVI2A, ZGPAT, TSHB, HOXC12, ATP5ME, PPP2R2A, IRF7, TMEM234, B3GNT8, OMG, CTBP1, SNED1, ADAT3, LARP1B, ARL8A, BTBD16, KCNAB3, STK39, KLF16, ABHD17A, MGLL, ODF4, ORC4, RTEL1, CFAP100, RNF24, HPS3, TNFRSF6B, RGS19, WDPCP, VWA1, SPPL2A, ACVR2A, TMEM240, CEP295, CSNK1G2, TUBGCP2, SLC25A46, VEGFA, SYNJ2BP, SPI1, TIPRL, CBFA2T2, EIF4A1, DRAM2, CCNL2, ZNF746, EEF1A2, TNFSF12, FAM89B, GYG1, HEPACAM2, ARHGEF15, RIC8A, RNH1, TNNI1, SPG7, EIF2S2, MADD, ARFGAP1, SIRT3, CTC1, SOX15, KSR1, ABCA7, PPP2R3A, RSRC2, DBF4, MED6, NPHP1, PTPRA, CALY, HOXC4, PHRF1, AURKAIP1, MXRA8, EIF4EBP3, PSMD13, RNPEP, EHBP1L1, UCKL1, RCOR1, FILIP1, LGSN, NAV1, EID2, KNTC1, KDM3B, CDHR5, PDGFD, AURKB, HOXC11, PUSL1, CHD3, CTSV, EPHX3, RFX3, SLC41A3, PRKACB, TXLNA, EXOC3, PAPSS2, NOC2L, B4GALNT4, STARD4, ERICH4, DIS3L2, CAMK4, CERT1, TRIP13, CNTROB, NLRP6, OARD1, ZNF831, SLC34A3, SLC39A13, ZNF777, SLBP, ATXN7L1, TMEM129, DMAC2, TP53, ZCCHC4, TPRN, LRIF1, PTPN9, SLC9A3, TMEM88, RANGRF, NEIL1, PTK6, SMTNL2, AGXT, TBX19, SCGB1C1, GPR37L1, REXO1, PRDX6, CHRNA4, ONECUT3, ANKRD65, GLIS1, CCDC28B, LMNTD2, SENP6, SAMD11, XAF1, RAPSN, HOXC10, MAPKAPK5, PCGF3, UNC5CL, NKX2-1, CLDN10, ASAP2, CHID1, CD68, RAB3GAP1, PPDPF, MRPL17, STK11, TREM1, ZBTB46, SCYL1, CPTP, RNF208, SFT2D2, TMEM259, EDN3, CNOT9, IFITM10, CREB3L2, NPBWR2, IPO9, SLC9C2, SHBG, MAN2C1, TREML1, SPAG16, ADAM29, ELF3, USP34, TC2N, SNUPN, TSPO2, IDUA, EGR1, ANO9, PLEKHA1, DCAF6, MAGI2, DNAH2, SLC11A1, TPPP, SDHA, SOX18, PHTF2, PFAS, EXOC6B, COMMD4, NECAB3, SOCS2, MPC2, TNFAIP2, INTS11, CBARP, BTBD2, SRMS, CSRP1, ATAD3A, PCSK2, LY6K, ATP1B2, SIN3A, ZNF512B, CA10, MYO3B, CHAMP1, PERM1, GABRA5, TH, GAK, FBXO39, BORCS6, CYLC2, FXR2, IL1R1, EFNB3, CFH, MRPL20, VIL1, LCK, PANK2, TSPAN2, EIF3I, HOXC6, SENP3, EHBP1, TMEM116, NAA38, PRPF6, IL36R, SFT2D1, GNA14, CROCC2, TMEM175, NBEA, ARHGAP45, CKMT2, SHISA4, ALDH1L1, FBXO4, RTN4R, PAPPA2, DNAJC19, ATP8B3, PDCD6, GABRG3, HPSE2, AADACL3, CUEDC2, ANAPC2, APBB3, SAMD10, KPNA6, EVI2B, AGBL3, ZNRD2, CLIC6, TNFSF13, KCNK7, RICTOR, FSIP2, NFYA, HLTF, WRAP53, SBNO2, GMDS, TMEM107, IFITM5, DNAJB14, EXOC3L4, CNN2, PLEKHN1, SSNA1, CATSPERB, OTX1, SLC25A40, TPD52L2, PNKD, GTF2I, MTMR9, TBXT, PSD, CTDSP1, FLT1, LRRC56, STMN3, ANAPC4, ZNF596, COPG2, HMGCR, PIGG, KLF15, ADAM9, BNC1, ALDH2, PDCD2, DEAF1, LTBP3, NFKB2, RPL26, PSMC3, H2AZ1, FGFRL1, SPON2, CPED1, VPS13B, SLC71A2, UPF3A, GPX4, SCAMP4, FAM20C, DCDC2B, KRABD2, AKR1D1, MSH3, ACAP3, LSP1, DNAJC5, AHRR, SRA1, GNAQ, LKAAEAR1, FXR1, ABHD16B, BRD9, TCEA2, YTHDF1, ANKS1B, ZXDC, HOXC9, SERPINB10, EPDR1, KLHL17, TSPAN4, MRPS24, GMEB2, MPDU1, PDE6B, GBF1, PEMT, MSL2, KLHL20, IQCC, OCA2, BNIP3L, ARFRP1, ZCCHC9, CALD1, ATP5F1D, ADAM32, TREML2, TAF1D, TIMM17A, CUX1, TUT4, APOBEC2, RNF224, SIGIRR, FGFR3, TMEM210, TREM2, REEP2, SLC49A3, DGKQ, LAMTOR3, HAO1, RNF213, KCNQ2, MIDN, PTDSS2, SLC13A5, NDOR1, MALL, HOXC8, TMEM278, FAF1, SAT2, ANKRD45, FOXC1, HDAC1, RASSF7, HOXC13, HOXC5, RASGRF2, NOTCH3, CATIP, CPLX1, MAB21L1, BET1L, PCNX3, ZNF280B, ANXA10, ADAM2, TNNT2, MAP3K11, CIMAP1A, LIME1, INTS2, BRIP1, BIRC7, SMOX, PGRMC2, ANKRD11, WDR36

Column: 41598_2024_76573_MOESM1_ESM.xlsx-S5-Unnamed_7; 41598_2024_76573_MOESM1_ESM.xlsx-S6-Unnamed_4
Genes (480): GPR37L1, REEP2, GUCY1A2, MAPKAPK5, PDCD6, NAA38, SYT8, WDR36, CIMAP1A, SLBP, SCGB1C1, RCOR1, ADAT3, CHAMP1, SERPINB10, HAO1, SPI1, CALY, SCYL1, CUEDC2, NPHP1, MRPS24, TP53, RICTOR, KPNA6, TXLNA, NAV1, LEAP2, VPS13B, CTDNEP1, IL1R1, ALDH1L1, UNC5CL, TTLL4, ZDHHC8, VIL1, OCA2, SLC11A1, ARHGEF15, NOTCH3, TEX12, RANGRF, PPDPF, MPDU1, SENP3, ADAM9, INTS11, ABCA7, GYG1, SRMS, SHBG, SFT2D2, ACADVL, MTMR9, SUPT16H, ZNF831, PANK2, SFXN2, TAF1D, CTC1, TMEM107, TSPO2, LRIF1, GMEB2, DNAH2, TXNDC11, TRAF7, POLR2E, TBXT, KCNQ2, SPPL2A, NEIL1, TRIP13, DNAJB14, TMEM210, IL18, BRD9, STMN3, ATP5F1D, MRPL20, SLC34A3, RNH1, ZCCHC9, FAM167B, ZBTB46, FLT1, AMER3, CLDN7, CHID1, OARD1, RPGRIP1, GNAQ, ANKRD11, HOXC11, LARP1B, RASGRF2, IDUA, ZCCHC8, SRA1, RAD54L, PUSL1, EPDR1, ATP1B2, EID2, CCDC28B, PSMC3, CFAP100, SFT2D1, EEF1A2, GBF1, TMEM203, FAM20C, BIRC7, TMEM259, PFAS, SLC25A46, ACOT12, EVI2B, ATP5ME, KLF15, KNTC1, SIN3A, CATIP, RTEL1, EFNB3, CPLX1, CFH, CBFA2T2, H2AZ1, EXOC6B, ADAM2, TBX19, CUX1, CD68, ERICH4, ALDH2, STARD4, NKX3-1, ANXA10, MXRA8, HOXC6, GAK, ABHD17A, ZXDC, SPG7, TCEA2, OMG, NKX2-6, TREML2, TNNT2, CASKIN1, TNFAIP2, DMRTA2, AFF4, TNNI1, SIGIRR, SPON2, KITLG, NLRP6, CTSV, TMEM116, ARHGAP45, DCDC2B, MAGI2, ZNF512B, PGP, TSPAN4, CSRP1, TMEM234, EIF4EBP3, PTPRA, SYCP1, NT5DC2, SSU72, SOCS2, CTDSP1, GABARAP, MIDN, SMOX, GPX4, HCAR1, CEP295, ELP5, CTBP1, PLEKHA1, GNRH2, PCSK2, PLEKHB1, EDN3, COL20A1, HPSE2, CPTP, DLG4, TOX4, SLC49A3, PTK6, OXT, DNAJC5, EGR1, PSMD13, RBPMS, BTBD16, PTPN9, MYBPC3, PIGG, MLST8, TC2N, PCGF3, LCORL, KLF16, FGFRL1, BNC1, EXOC3L4, DBF4, TMEM240, KCNAB3, HPS3, SCAMP5, KDR, HOXC9, EXOC3, RAB2B, ZNRD2, FAM89B, WBP1L, TIMM17A, RNF208, SLC71A2, STAB1, ATP8B3, RIC8A, FAF1, SBNO2, ZNF777, LTBP3, TREML1, MGLL, MEST, NDEL1, ZNF746, UPF3A, EHBP1, EIF3I, SLC9C2, ANO9, DVL2, PGGHG, CEP72, SLC2A4, STK11, STK39, COPG2, CALD1, DNASE1L2, LIME1, ANKS1B, AKAP8, ANAPC4, MYH10, NCOA1, CYP17A1, TPRN, PSD, EIF4A1, SOX15, PRPF6, AGBL3, PYURF, WDPCP, TMEM278, ANAPC2, MAN2B2, RNF24, MAPK6, NAA25, ARL8A, MRPS26, AURKB, TRPM7, CAMLG, MRPS6, SCAMP4, CNOT9, DDX46, RNF224, ZCCHC4, BET1L, DRAM2, CKMT2, ANKRD45, TSPAN2, KDM3B, HERC3, MALL, LKAAEAR1, CD53, KRABD2, FGFR3, PAPSS2, VWA1, LSP1, FOXC1, IFITM5, CLIC6, MAB21L1, RAPSN, ATAD1, TPPP, KDM6B, RAB26, MAN2C1, PHTF2, HOXC4, BRICD5, CNTROB, ZNF142, TH, PDCD2, EHBP1L1, LRRC41, BTBD2, ATXN7L1, ANKRD65, COMMD4, GMDS, RNF25, IGF2, ARFGAP1, NPBWR2, ARHGAP26, PPP2R2A, PTDSS2, ODF4, ZNF280B, AADACL3, MSRB3, ONECUT3, TRIM24, MYO3B, TUT4, AURKAIP1, YTHDF1, SAT2, TREM2, DIS3L2, DGKQ, RGS19, STAG1, TREM1, TNFRSF6B, CIRBP, CCNL2, NFYA, TIPRL, WRAP53, IRX4, SOX18, PDE6B, IFITM10, OPRL1, SDHA, ADAM29, BNIP3L, PIGY, RAB3GAP1, HLTF, E4F1, NISCH, RTN4R, EPHX3, BCO2, UBE2D4, TMEM175, SAMD10, TNNI2, PLCD4, ECI1, RFX7, SNN, NF1, NKX2-1, SLC9A3, MADD, NBEA, RANBP1, ADAM32, SEC24A, MTHFD2L, PDSS2, ATAD3A, DVL1, LGSN, TPD52L2, B4GALNT4, TNFSF13, MSL2, CAMK4, PPP2R3A, PPCDC, EIF2S2, NFKB2, UQCRH, ACAP3, SUGCT, RSRC2, OTX1, CHD3, BORCS6, BRIP1, APBB3, NSUN4, ZGPAT, TMEM88, CATSPERB, PKP3, TRAPPC1, CDHR3, HOXC8, ARFRP1, RFX3, MBOAT2, EVI2A, APOBEC2, CSNK1G2, SLC39A13, GNA14, ZNF596, TNFSF12, MED6, PAPPA2, SLC41A3, HERC5, SSNA1, GLIS1, CBARP, REXO1, TSHB, PNKD, PHF23, SLC25A35, HOXC10, SPAG16, IQCC, CHRNA4, FXR2, RNPEP, FSIP2, ABHD16B, DNAJC1, CHD8, PRKACB, ELF3, TRMT2A, HOXC5, SNUPN, UCKL1, PEMT, CA10, INTS2, IL36R, FBXL15, ERP29, MSH3, TMEM129, NDOR1, CLDN10, RPL26, STK36, ASAP2, USP37, YBX2, RAB6A, TUBGCP2, MED17, PRDX6, EFNA2, CNN2, SIRT3, AHRR, GABRA5

Column: 41598_2024_76573_MOESM1_ESM.xlsx-S6-Unnamed_5
Genes (27): IDUA, DNAJC5, TCEA2, TAF1D, CPLX1, OPRL1, STMN3, RGS19, GLIS1, RTEL1, ZBTB46, TBXT, SAMD10, UCKL1, VIL1, GAK, TPD52L2, HPS3, CEP295, SLC11A1, PRPF6, SFT2D1, DGKQ, USP37, ZGPAT, FGFRL1, BNC1
